Paper: PMC11917137
Gene lists read by software from the paper's tables and supplementary files (Rummagene). Names were converted to human gene symbols, whatever the organism studied; row order is not kept.

Column: JCMM-29-e70490-s005.xlsx-Sheet1-Unnamed_3
Genes (1850): ACTB PDK3 H1-2 GMPR2 HTR1F NES PSMC3 AMBP ALYREF ITIH5 PIGR RPLP2 PSMF1 BCAM GCHFR GLB1 SLC2A1 TNC ADRM1 ACTBL2 TBL2 SACM1L MFGE8 RPS6 AKR7A2 CLIC4 CFD CA2 CFL1 GM2A PCYOX1 GCSH HGD ADIRF ANO6 TGFBI UNC45A GBE1 MYH11 RANBP1 ABCC3 CAPZB CLPX CAB39 TUBB CLIC5 ATP5F1D NDUFV1 IPO7 TWF2 SRSF1 THY1 LSM3 PKLR SURF4 ERGIC1 CORO1A OCIAD2 GRN TINAGL1 ADSL PSMD13 CAPN1 SARDH KMO MSN RPL4 CBR3 CAPN2 DYNLL1 LACTB2 NHERF1 HYOU1 PNP MAP4 DYNC1H1 COA4 SLC35A4 SNRPF PSMD10 HACL2 GART CMBL PGK1 NNT NUCLEOLIN PMPCA DCTN5 BHMT2 VAPB CTSH NDUFA7 VCAN PAICS MTAP XPNPEP1 RPS3A PCBP1 APRT NID1 FGA ACLY OGDH NDUFAB1 COQ9 HAO2 PPIB VWA1 PPP1CB MRPL53 CCT2 SERPINA1 MRI1 NDUFS3 FECH CYP17A1 MGLL HSPA12A CALD1 PARP1 PRODH BPGM MVP TXNL1 AAMDC S100A4 H1-5 HACD3 DYNLL2 ALAD SAR1A RPL29 FHL1 SRSF2 CRYZ RO60 ENTPD5 DPP7 AKR7A3 SLC25A20 IDH3A DAB2 COQ5 CAP1 DNPH1 TSPO LAMC1 GDI2 SUMF2 UFC1 REXO2 TUFM PPT1 CLTRN PECAM1 EHHADH GLG1 GPX1 CD151 PICALM EIF4A1 C4BPA S100A10 COX7A2 VTN EPPK1 EIF3J TMED2 UCHL3 UQCRH BTD TARDBP THRAP3 APMAP RPS16 HNRNPA0 HSPB1 IBA57 PAFAH1B1 CNN1 GLDC ARCN1 CRIP1 PTGR2 F9 OAT GALK1 FBLN1 SNX4 C1QC DCTN2 PSMD11 RPS11 ACOX2 AIMP1 FUBP1 PSMD2 COTL1 RPS7 ATP6V1E1 LAMB2 ACO1 EHD4 AKAP12 APOC3 IYD ATP5F1B RPS3 DPM1 TRMT10C PMPCB THAP4 PSMB8 PGRMC1 ERAP2 TMEM63A TSN ALDH16A1 SNRPE ITGB1 PCCA NCKAP1 EMILIN1 OGN SPTBN2 PIPOX SERPING1 PFKL COPS3 SFPQ PPP2R1A GBP1 HMGB1 SCARB1 TF CREG1 CSRP2 CD2AP CBR4 CNP SEC22B ACO2 MGST3 RRM2B NAP1L1 ACSM3 GBA3 HRG MYO6 RBM8A NME3 SRSF7 IAH1 ABCD3 EIF3F LGMN SNTB1 UBA1 NAT8 ADH5 BCKDK APOE UQCRB ABI1 CAPNS1 ANXA13 TMEM205 FKBP10 ITGA6 RBP4 SSB USP14 UGP2 RPL19 CCT5 LRATD2 PRDX6 SRP14 PFDN6 MDH2 FLNA THBS1 IDH3B C8orf82 PGK2 RAB8A VPS35 COX6B1 PYGL ATP5PO B2M VDAC3 PTGR3 CALML3 ECHDC3 SPR LPCAT1 SLC27A2 HNRNPD PARP4 EPG5 ACADSB PDK1 GPRC5C DPYSL2 ACSS1 CAST SEC31A NDRG1 IGL ACADM CDV3 ALDH5A1 MARCKS DPT EPB41 PLCG2 MT1F EIF3I CORO1C PARVA RPN2 BCKDHB CAVIN2 CLMN RAB21 APOD HAAO TXN UBE2L3 ARHGAP1 ALDH2 SCRN1 RDH10 CRYAB CPQ ATP6V1B2 SUB1 RPS28 TRIM25 SLC39A14 IGFBP7 HPD H1-3 LAMB1 NDUFB5 SDHB H3-7 STAT3 SLC67A1 ACTG1 TIMM8A ARPC2 MRPS22 CHCHD3 VASP EIF4EBP2 CNN3 SLC22A2 AP2A2 PEBP1 HSPH1 LSM8 LMNB1 PTER AARS1 ITPA PRELP TPD52L2 SPTA1 SLC12A1 TPPP3 HNRNPAB PBXIP1 TRIOBP COX5B WHAMM SSBP1 CFL2 CLYBL PHYH KPNB1 PSMB7 FLII AK4 MTX1 DLAT TMT1A ACOT9 HDGF SPTBN1 PLOD2 CES2 NDUFA5 CRKL ATP5PB GATD3 GIPC2 BCL2L13 FKBP4 AKR1B1 ASRGL1 TNXB HSPA4L SLC4A4 ACP1 PFN1 COPB1 NUMA1 FAHD1 CAPZA2 AP1B1 SERPINA3 RACK1 SNRPD2 AMDHD2 ECHDC2 SNX1 RAB10 SCO1 STRAP EIF5 RPL12 MYO1B CTSA ADIPOQ TSLIG3A ITIH3 SAMM50 NANS SHMT2 NARS1 ATP5IF1 TKT EPS8L2 PEA15 CLTA KGD4 TMSB4X UGDH RNASE2 CENPE GLOD4 DDB2 SHPK AGT RAN CLIC1 IMPA1 NCEH1 GSTP1 HNRNPA2B1 UROD ATP2A2 ETFA ATP5PD CTNNA2 FLOT2 CD81 PYCR3 PDZK1IP1 AP2B1 MYOF EIF4H DDC P4HA1 RPS19 GSTA1 ANXA4 HSPA2 CTSB CYB5R3 SOD2 BOLA2 FBN1 PGD CLPP HIGD1A RDH11 HNRNPH2 SNX17 KTN1 NAGK DYNC1LI2 CPSF7 DPEP1 BAG3 SYPL1 PPCS BAX RTCB RARS1 TXNDC17 GSTT1 PDXK COA6 EIF4E CYP27A1 ATP6V1A SUGCT SCLY GFM1 VTA1 CSRP1 HSD17B8 HBD LTA4H HMOX1 TTC38 LGALS2 NPM1 LGALS3 ACSL1 RTCA ECHDC1 PSMD6 APOH MLEC ATP6V1B1 FABP4 ALDOB HSPA4 DNM1L ASPN MATR3 RNH1 NDUFS6 AHNAK ACAD8 SCAMP3 SERPIND1 MPC1 YWHAB PHPT1 ANPEP APOA1 SCIN C4A OGDHL NT5DC1 CNN2 ALDH1A1 COX6A1 PRCP FABP3 LDHD PIKFYVE P4HB AUH UACA FARSB FGG SF3B3 TTR ANK1 PLEKHO2 CDHR2 PSMC4 TAGLN2 CLEC3B RPS21 SLC2A2 NDUFA9 CRK HSP90AA1 IQGAP1 HSPA8 FBP2 PGRMC2 NDUFA10 MYG1 ACOT13 COX4I1 GDI1 HSPD1 EEF1G CA12 COL4A1 HMGCL NDUFS8 TPM4 CRAT DBT DBI PRDX3 PRMT5 CBR1 RPL17 LMNB2 CANX AGPS EPHX1 S100A1 PSMD9 RPL13 LARS1 ENDOD1 ABHD14B YWHAE AHSG COA3 TSLIG3B ADH6 NDUFC2 RAB5C MANF AP3B1 SYNJ2BP GPX4 ACSF2 DNAJC11 RPL6 RPL22 HINT1 EFTUD2 AKR1C3 GCN1 BPNT1 ATP1B1 SUGT1 CCT4 ASPDH NDUFA8 BCLAF1 XYLB CNDP2 TLN2 PDIA4 ATP6V1H GSTO1 SUSD2 EIF4A2 RPL36 GANAB COPS2 TTN ALDH9A1 H1-4 ENOSF1 JCHAIN SLC22A5 MDH1 RAB2A BIN1 PTCD3 NSF CREB3L4 A2M ASS1 HLA-DRB1 EGFR C8B PACSIN2 PYGB ACTR2 AOC3 FLNC RBBP9 MRPL12 HNRNPR PTGES2 ASPH GCLC GLUD1 CAP2 HSD17B10 LCP1 MT-ATP8 CFHR1 EPN1 APOA2 PPOX PSAP MACROD1 AKR1C1 TRIP6 M6PR ATP5MG CDK5 RBP5 TIMM9 PGLYRP1 SIGLEC16 PA2G4 ORM1 RPL10A GET3 RPL7 AKAP9 REM2 ACTN4 PTPN1 ACSS3 PCYT2 ITIH4 PSMD5 DHX9 PMM2 TTLL12 TAGLN BKGD MGP FBP1 PSMA6 ERP29 HPRT1 CCHCR1 VPS29 HNRNPL PXK TACO1 MYO1C GRSF1 CTNNB1 GGT5 CD59 DARS2 MAN2C1 YWHAZ EHD2 PLOD3 HCLS1 PRDX4 UQCRC1 AGL MAT2A CHCHD4 ATP5PF PSMC2 TCP1 H1-0 ATP6V1G3 EIF4A3 HNRNPH1 DPYSL5 A1BG PSMC1 UTRN UBE2M LYZ C8A PTMA GPD1 MTCH1 GYS1 PGM1 NSFL1C AMT CD74 COL18A1 TSTD1 TLN1 POFUT1 BLVRB CHMP1A PFDN2 TUBA1C LANCL1 UBA2 GAA NCBP3 ARPC1B HTATIP2 NDUFB3 RGN FKBP1A EPB41L2 NDUFA2 MESD PPIL3 NUDT5 ICAM1 RIDA GUK1 SEC13 SQOR UQCRQ RPA3 DPP3 IDH1 RPS20 ARPC5 DCPH1 SELENBP1 AK1 RPL35 H1-10 SDHA GPD1L ANXA1 PLS1 HSPA9 RPL14 USO1 EML2 PRDX2 PDHB ESYT1 MRPL13 NDUFS1 SERPINB1 CZIB NAMPT CST3 STX12 RPL23A CCT8 AQP1 LMAN2 PLG TMED10 PSMB6 HIBCH SFXN1 UGT2B7 COQ6 VKORC1 S100A13 PSMB2 TPD52 ACY3 ATP6V0A1 ECI2 SMIM24 MTARC2 CAT CYC1 SLC3A1 SF3B2 RPS8 FAM114A1 CD70 GRHPR SFXN2 AMACR ALDH4A1 COX6C EPHX2 NFS1 PDIA6 GSTK1 CS CMC1 ARPC5L PSMB9 JUP COPG1 PIP4K2A NSUN2 TPPP COL15A1 NDUFA11 IVD STIP1 ELAVL1 ANXA7 CCDC157 TIMM10 SLC5A12 COL6A1 PON2 HK1 ATP6V0D1 ARHGDIA PIN1 QDPR BASP1 RRBP1 ACE2 FAM151A ATL3 TFG MOCS2 GSTM2 ITGA1 HMGCS2 POSTN HNRNPC SLC22A6 CDC42 PDIA3 DHX15 NAPRT PML APEH UBE2N ATP5ME BBOX1 MCCC1 GGH AIF1L AP1S1 HP DCN TARS1 AGMAT MAT2B TALDO1 ACE RRAS PSMB5 CYCS EEF1B2 GLRX5 LRPPRC RHOG COL6A3 CLINT1 COPA GPT TGM2 LACTB LMAN1 DNM2 C1QBP HNRNPF CTSC FKBP2 HLA-C DPY30 CTSD GFUS PFN2 DPP4 PGM3 PLEC PSMA3 FAM78B RPL28 TUBB2A CPT2 ARHGDIB CPT1A GALE CTSL COX7C LPP ERAP1 PLPBP DNAJB1 RBKS S100A11 COMT CORO1B EIF6 CCT6A EPB41L1 L2HGDH SULT1C2 AFG3L2 D2HGDH HEBP2 SMS PPIA TSFM GSTA2 PABPC1 HIBADH HSPE1 GLYATL1 IQGAP2 FUBP3 TMEM63B BCAP31 DDX1 NUTF2 PRKAR1A NDUFA12 PSMA1 NDUFS5 GLYAT CRIP2 ACAA2 STAT1 NDUFB2 RCN1 AHCY FUS CTNNA1 NDUFB4 RNPEP TST GNAI2 EPRS1 MSRA RANBP2 OPA1 LAMTOR5 TPMT NNMT PFAS HEXB ALDH6A1 PLS3 DLST APPL1 MAPK1IP1L PSMB4 HBG2 ANP32E RPL18 RHOA CD9 NUDC SORD ASPA ETHE1 PAFAH1B2 AHNAK2 ENPP3 ERH COXFA4L2 GPNMB KCTD12 MYH14 BANF1 RPL11 GATM FLOT1 HP1BP3 NIT2 PPP1R7 VCP CEP15 ABHD10 TMED7 MPDZ OTUB1 SLC17A3 FIS1 TRIM28 COL4A2 GDA DLD DAG1 MAPK1 UGT1A6 HDLBP ALDH8A1 VWF WARS1 RPL15 AP2A1 MYDGF EIF2S2 NAGA TSG101 CMPK1 PRTN3 AHSA1 CYP2J2 GAMT LUM RPA2 YWHAG HEBP1 ACP5 ATP6V0C TMT1B AOC1 NQO2 VPS26A ARRB1 KBTBD11 MSH2 AP1G1 APOC1 PURA ZYX PSME1 KHK SNX6 AOX1 PDLIM5 NDUFS4 ILF2 EIF2B1 TINAG NIPSNAP2 MPV17 PTBP1 MXRA7 FERMT2 GNA11 FASN PCMT1 VAMP8 ACOT7 RPS4X CARHSP1 CNPY2 RPL37A AK2 HDDC2 TOLLIP SDHAF2 UBE2V1 HGS SLC25A13 PTGR1 COQ8A PSMB3 RPL27A SNX3 VDAC2 XPO1 SLC25A4 PDCD5 BHMT DNAJA3 NIT1 NDUFA13 NAPA NONO VAPA S100A6 GNG12 SYNPO MFAP4 TUBA4A CISD1 PDHA1 FABP5 ARG2 CRYL1 ACSF3 MT-ND1 BGN CA4 TUBB2B AGPAT3 ITIH2 CYB5R1 SNX5 DNAJA1 PITRM1 SLC25A24 ANK3 SFXN3 HBA2 CGNL1 LETM1 SLC25A1 GPHN PSMC5 CSTB DIAPH1 KHDRBS1 DBNL GPI CHDH CDH16 GNB2 DSTN G3BP2 PBLD NID2 THEM6 SLC25A5 DYNC1I2 MPI BABAM1 ISOC1 LDHB DMGDH ABCB1 ADSS1 ANK2 SIAE NAP1L4 HEXA MMUT DDOST GGACT IKBIP SEPHS2 PGM2 MT1H MMRN2 PRDX1 RPL7A ACAT2 TRPM3 ALDH7A1 PRRC1 NDUFV2 PPM1F GRPEL1 ACAA1 SNRPD3 PSMA2 CDC37 DPYS TXNDC5 NDUFA6 COL1A2 PRKAA1 GSN PCCB NIF3L1 DHRS1 IMPA2 CHORDC1 SCCPDH MTPN EEFSEC FGB ALDH1L1 GSR IFI30 PC EPB41L3 LDHA IMMT CTSZ SPAG9 UNC93B1 LOC102724971 LTF RPS5 HADH BTF3 SNCA GLO1 GLRX PXMP2 NDUFB10 GOT1 SRSF3 SYNCRIP HADHA LMNA RPL5 BAG5 ANXA6 HDHD2 NPEPPS NDUFB8 COPB2 TUBB8 EFHD1 CKAP4 RBM14 MYLK CYB5A TUBB6 MIF RNASE1 PRPF19 MYH10 ABAT ANP32A SH3BGRL2 PRKAR2A MPC2 ARL6IP5 LYPLAL1 ILK APOL2 SUCLG2 RPS23 SRI LCMT1 STOML2 ITIH1 NDUFS2 SARS2 ACAD11 RAB8B ANXA5 LAMTOR4 SOD1 SH3BGRL3 CALU KHSRP NYNRIN PHB2 RTN4 NOL3 HAGH LRPAP1 RPL8 ENAH ARSA MCCC2 TSPAN9 ACADVL MGST1 COXFA4 PLEKHA2 LAMTOR3 SEC23A EPCAM MAPRE1 GC APEX1 SHMT1 SLC25A10 HADHB TMSB10 PSMC6 RPL21 RSU1 CYP7A1 MT1G HNRNPH3 SLC5A10 SNX12 ACADS USP5 HUWE1 DDX5 EFEMP1 TUBA1B UMOD CRYAA PRKCSH TRMT112 MCTS1 ATP5F1C SEC11A HLA-A FBXL14 OPLAH NAXD SOD3 IDH2 KLC4 ENOPH1 OSTF1 NAXE PSAT1 CYGB LAMA4 EIF3A ORM2 TFRC AGXT2 CDK18 WDFY1 PKM SLC3A2 ACTR3 FREM2 ADPRS SLC25A3 AIFM1 ESD AKR1A1 QPRT CFH PFKP GYG1 C5 SLIRP MME PLVAP SRP68 CD163L1 ALDH3A2 CYP4Z1 PSMA4 COX5A ARHGEF16 BLMH FBL TNS1 DDX46 SLC4A7 CUTA HSP90AB1 BAG6 HOGA1 CALB1 LYPLA1 TPI1 NDUFB6 RMDN1 METTL26 CR2 SFN ERLIN2 RAB14 ABHD11 ISOC2 CA1 RPLP1 FN1 CAVIN3 CLPTM1L FHIT ACSM2A LRRC47 FUCA1 TYMP ARF5 OCIAD1 LRRC59 EEF2 GRB2 CCS TMOD3 PHYHIPL PSMB10 HBG1 MICOS13 NIPSNAP1 FCSK NUCB1 FTCD ACOX1 CCT3 SUOX HDDC3 ADAR APOA4 CNPY3 NPC2 MACROH2A1 REEP5 ATIC FN3K EHD1 EIF3D TPT1 G3BP1 HNRNPU AASS PSME2 STOM GNB1 CPS1 COPE DECR2 PFKM HNRNPK ERP44 GLS HSPA1A TAX1BP3 CAMK2D PIAS3 CDHR5 HNRNPDL MAOB FARP1 GATD1 COPS6 IPO5 RECQL FABP7 YWHAH PPA1 ATP5F1A CCT7 PCK1 ACTN1 NAGLU HMGB2 STT3A GGCT GNAS SLC5A2 TUBA8 GHDC RUVBL1 VAT1 SLC4A1 DUSP3 ETFDH HNRNPM GSS EML4 TUBB3 TSPAN14 ARPC1A PPIF ELOB GNS HNRNPA1 RAD23B RUVBL2 SUCLA2 NIPSNAP3A PLIN3 TRAP1 CALR DDX17 PHB1 SERPINC1 L3HYPDH RBX1 PTGDS TMPO RPS13 EZR FSCN1 ZC3HAV1L ADD1 AGRN DDAH1 FMO1 LXN HNRNPUL1 CTNND1 VCL NIBAN2 AMN KNG1 SLC6A19 SACS RRAS2 GBA1 UBA5 PCNA BSG TPM1 FLNB PARK7 VWA8 HLA-DRA ATOX1 MMAB NDUFAF3 DDAH2 HSD11B2 LAMP1 HSD17B11 ILF3 HNRNPA3 CPM TOMM70 UGT2A3 PLGRKT VPS4A AK3 MTCH2 NME1 CPPED1 TPP1 SF3A1 ARL3 RPS12 PLIN2 RPL32 HDAC6 GOT2 FANCD2 KARS1 PTGES3 SNU13 ACOT2 ASL CSPG4 ME2 TMX1 CFB ARPC3 UPB1 SLC23A1 SUCLG1 HINT2 FAH P4HA2 NFU1 SSR4 AIMP2 MT1X SLC5A9 ELMOD2 EEF1D BLVRA OXCT1 HSD17B12 IARS1 RAB11FIP5 C3 PTPN11 NDUFS7 ATP6V1D AZGP1 PRDX5 KERA XRCC6 PHGDH SND1 FDXR GAPDH COASY GCDH NDUFB9 SBSPON PODXL IARS2 PSMB1 RBBP4 PAH GSTM3 CDH13 RPS15A CCDC51 DMTN TIMM13 HSPG2 RDH13 G6PD RPS2 CPNE3 CRYM HBB RPN1 FDPS ATP6V1C1 TBCA COPS8 LGALS3BP SPTAN1 CPNE1 LASP1 BCKDHA RBM3 EIF1 PXN COL14A1 CAVIN1 MT-ATP6 PPP5C ALDOA MGAM EDF1 PDP1 VIL1 KATNAL2 RDX VARS1 SLC2A5 CD5L C9 SPTB PRPSAP2 COL6A2 SERPINF1 MTDH HARS2 PTMS LAP3 HBA1 SNRPD1 RPL18A LRRFIP1 ATP1A1 NCKAP1L LIN7C H4C1 PPA2 UGT2A1 PCK2 HNMT LGALS1 MT-CO2 KRT18 BDH1 PLEKHA7 LAMTOR1 HKDC1 PRODH2 PRPS2 RPL27 HSP90B1 DNAJA2 ARHGEF7 TOMM22 TKFC ALDH1B1 FARSA SCRN2 SCAMP2 RAB7A PGLS ACBD5 HLA-DRB3 TXNRD2 ACAT1 PSMD1 RPS18 APOB PDCD6IP COX17 BDH2 CAPG ERO1A RAB1A CLU UQCRC2 ARF4 SMIM1 PON1 PDLIM2 CAND1 NHERF2 GPX3 TAP1 RPL38 MYH9 DGLUCY CDH2 MT-CO1 DHTKD1 RNASE4 SH3BGRL COMMD9 ECH1 XRCC5 ASAH1 CAV1 AP2M1 MPST DCXR TPM3 SLC25A11 PSPH GALNT11 CKMT2 MTHFS FKBP3 XPNPEP2 ATP5MK PSMA5 LMO7 CHRNA2 ADD3 ALDOC FH HLA-B CLTC SMIM20 SEC24C TMED4 MIX23 FXYD2 ECHS1 AP2S1 TAP2 COPZ1 GFPT1 APOO FAF2 RTRAF VIM MIOX LAMA5 PSMD3 YWHAQ ANXA3 SNX2 WDR1 ACSM2B STX7 TMEM43 MOGS CYB5B SERPINH1 LHPP PDLIM1 SRP9 DYSF CETN2 SERPINB6 REEP6 TBCB ACAD10 DHRS4 PECR LONP1 CUBN LRP2 EIF2S1 RTN3 RPS14 RBMX BPHL ETFB BCAT2 MTHFD1 DECR1 FABP1 CSE1L AP3D1 ENPEP ENO2 LAD1 EPB42 GALM MTX2 TES UFL1 ANXA11 PNPO DARS1 PEPD HSDL2 UFD1 ARHGEF1 CTTN SLC25A6 CP ATP6V1G1 SLC37A4 ABRACL COPS4 HDHD3 DDB1 RPL24 SCFD1 EIF3E SARNP SCP2 ACADL HSPA5 AFM DDX49 TGFB1I1 DNPEP MAPT STX4 GNA13 CPSF6 RNASET2 TMX4 SAMHD1 HSD17B4 ELOC DCPS UGGT1 UCHL1 F2 NUBP2 RPL30 MAOA ENO1 VPS25 CAPZA1 HPX DAO NDUFA3 LYPLA2 CKB VDAC1 CYP2D6 RENBP

Column: JCMM-29-e70490-s004.xlsx-up-Unnamed_3
Genes (120): DPYSL2 DYNC1H1 P4HB CNDP2 PGK1 MAPK1 NPM1 IQGAP1 HLA-B PYGL LAMB2 PSMB9 HNRNPA0 LAMA5 ARHGDIB PSMB1 LAMC1 GPI ALDOA ENO2 NNMT APEX1 PFN1 CORO1C AGRN S100A11 LTA4H H3-7 EHD2 PSME2 CORO1A PSMB8 ENO1 GBE1 CUTA HDGF ADSS1 TPI1 CRIP1 COL6A1 GAPDH RNPEP DARS1 TMSB10 RPL15 LDHA HLA-A SERPINH1 COL6A2 LMNB1 NUCLEOLIN RPL30 WARS1 NID1 GDI1 PRKCSH PDLIM1 TYMP PGLS MIF RPS7 TUBB USO1 PRDX4 AKR1B1 FABP5 ACTN1 RPS18 CFH MTAP PFKL PSMC4 B2M COL6A3 ALDOC H1-0 ANXA4 MVP ACLY GNAI2 SLC2A1 NDRG1 NUTF2 STAT1 CAPG VIM ADIRF PKM CAPZA1 RPS3A VAT1 ANXA5 RPS13 YWHAH VWF CAP1 LGALS1 PML H1-2 ITIH1 ACTR3 HNRNPL LGALS3 KPNB1 H4C1 THBS1 PLIN2 PFKP RPL32 BAX PLEC CAVIN1 HP1BP3 HNRNPR YWHAZ H1-4 CANX PSME1 FN1 LCP1

Column: JCMM-29-e70490-s004.xlsx-down-Unnamed_3
Genes (265): HMGCL ATP5F1A SLC25A5 SUCLG2 PRDX3 DMGDH ABHD10 ETFB ATP6V1A PIPOX TST UQCRC1 ALDH4A1 ACADVL ALDH7A1 DECR1 LRP2 UGT2B7 AKR1A1 SLC25A13 TUFM SLC25A11 ACSM2B SERPINF1 NHERF1 PCK2 MT1H CDH16 COX6B1 GRHPR ACSL1 ACADM ADD3 ATP1A1 ATP6V1B2 ALAD HIBADH GPX3 LRPPRC PLS3 GCSH ACSM2A AK2 HADH MMUT F9 CHDH CPT2 HSD17B10 NDUFA13 DDC ATP1B1 CRYM TAGLN GNS NDUFA10 BPHL PFN2 EPB41L3 NIPSNAP1 PC COL18A1 LONP1 ALDH1B1 AZGP1 COX6C COTL1 MTCH2 ACAT1 AMBP GSTA1 SORD HSDL2 DLD PDHB ACAA1 GLDC HSPD1 ALDH6A1 SHMT1 ALDH1L1 DCXR XPNPEP2 PDZK1IP1 AK4 SNX3 GLS COX4I1 NDUFS2 ISOC2 RGN MAOB CTSZ NDUFB9 ATP5PB AIFM1 ECHDC2 SARDH FBP1 PSAT1 GATD3 MDH2 PDLIM2 RNASE1 GSTK1 ATP5PD ATP5F1C ACSF2 BHMT PDHA1 IDH2 HSD17B8 DPYS TINAG MCCC2 VDAC2 GOT2 MT-CO2 ACO2 HAO2 IARS2 CYC1 EPHX2 NDUFV2 EHHADH GGACT MAOA AKR7A3 HADHA PPA2 ECI2 DHRS4 ATP5MG UQCRC2 ACADSB NNT AUH TUBB2A ATP5F1B NDUFB4 MSRA NDUFB10 CHCHD3 PPIF ACY3 LDHB ACADS COX5B UGT2A3 GGH ACOT13 SDHA ATP6V1H HSPE1 ALDH2 DPEP1 BDH2 ACOX2 PRODH2 PEPD SFXN1 FMO1 NDUFS1 ETFA GALM NDUFA9 HAGH ALDH5A1 MME NDUFS6 ALDOB ATP5PO NDUFS8 HDHD3 FTCD SUCLA2 MRPL12 SELENBP1 COX5A OGDHL ATP5PF ETFDH IVD BBOX1 ATP6V1G1 ATP6V1E1 UQCRH RAB7A CLYBL PAH CKB GLYATL1 DLST DBT ASS1 PCCA IDH1 ATP6V0A1 NDUFA7 CTSC MPST KHK NDUFB8 CSRP1 HADHB ACOT2 GATM CS APOH AK3 MGAM SFXN2 MTARC2 OGDH SLC3A2 ATP5ME AGMAT NDUFV1 QDPR HPD APOC3 MYH10 PCCB GCDH GSTA2 GGT5 UQCRB DLAT PKLR SUCLG1 HGD GLYAT ECHS1 FH ACO1 QPRT HSD11B2 CYCS RBP4 PBLD HIBCH SDHB COX6A1 SLC5A2 SLC4A4 LYZ CUBN ERP29 BKGD HOGA1 ECH1 MT1X ABAT BCKDHA ANPEP SIAE MCCC1 SLIRP VIL1 ACAA2 TKFC GLUD1 CRYAA SLC25A3 SLC25A6
